Paper: PMC9828656
Source: Rummagene, which extracts columns of genes from supplementary tables. Genes are given as human symbols even where the study used another organism, and not in the table's order.

Column: CEN-97-763-s002.docx-0-Gene
Caption: variety of somatic mutations and epigenetic alterations has been reported in PAs/PitNETs (see Tables **S1**)  Supplementary information  Click here for additional data file
Genes (15): AIP BRAF CASP8 CDKN2A EGFR GNAS HRAS KRAS NOTCH1 NRAS PIK3CA PTEN TERT TP53 USP8

Column: CEN-97-763-s004.docx-0-Gene
Caption: somatic mutations and epigenetic alterations has been reported in PAs/PitNETs (see Tables S1 and **S2**)  Supplementary information  Click here for additional data file
Genes (23): CDH1 FLI1 FLNA GP1BB HDAC6 ITGA4 ITGA8 KIF1A LRRTM1 MAGEA1 MAGEA11 MAGEA2 MAGEA4 MAGEA9 MAGEC1 MAGEC2 NTM PARP15 PAX1 PDCD1 TERT UXT ZAP70

Column: CEN-97-763-s004.docx-0-Encoded_protein
Caption: somatic mutations and epigenetic alterations has been reported in PAs/PitNETs (see Tables S1 and **S2**)  Supplementary information  Click here for additional data file
Genes (23): AIP EPHX3 FLNA GP1BB HDAC6 ITGA4 ITGA8 LRRTM1 MAGEA1 MAGEA11 MAGEA2 MAGEA3 MAGEA4 MAGEA9 MAGEC1 MAGEC2 NTM PARP15 PAX1 PDCD1 TERT UXT ZAP70

Column: CEN-97-763-s003.docx-0-Unique_id
Caption: list of genomic regions, primer sequences and interrogated mapping coordinates are reported in Table **S4**  Supplementary information  Click here for additional data file
Genes (18): CDH1 FLNA GP1BB HDAC6 ITGA4 ITGA8 KIF1A LRRTM1 MAGEA1 MAGEA11 MAGEC2 NTM PARP15 PAX1 PDCD1 TERT UXT ZAP70
